Paper: PMC10991847
Source: Rummagene, which extracts columns of genes from supplementary tables. Genes are given as human symbols even where the study used another organism, and not in the table's order.

Column: fgene-15-1276365.nxml-TABLE_3-Activated_in_response_to_etoposide
Genes (25): HES1 ELK1 NOTCH4 SOX7 SMAD5 MYB TAF4B MRTFB FOXF1 ETV7 THAP12 SOX2 NFAT5 CALR EBF2 EHMT1 SNAI1 TAF4 MEF2C CAND1 FOXL2 LIMD1 SCML2 CREB1 GATA2

Column: fgene-15-1276365.nxml-TABLE_3-Inhibited_in_response_to_etoposide
Genes (18): SP3 UHRF1 ZNF281 ZNF217 TAL1 CCNE1 HDAC2 TCF7L2 E2F3 SERTAD1 HOXA9 TP63 NOTCH3 E2F1 FOXM1 SMARCE1 WBP2 ETV1

Column: fgene-15-1276365.nxml-TABLE_3-Unnamed_2
Genes (16): SMAD2 TBX2 REL PURA CTNNB1 NFIC TP63 YAP1 TFDP2 KDM3A CCND1 MITF CBX4 SMARCA4 EHF E2F2

Column: fgene-15-1276365.nxml-TABLE_3-Unnamed_3
Genes (15): AHRR IKZF2 MAFK CBFA2T3 ZFP36 NONO NEUROG2 ZGPAT HOXA4 CDKN2C ETV6 TRIM24 TP73 TOB1 NEUROG1

Column: fgene-15-1276365.nxml-TABLE_3-Unnamed_4
Genes (16): HDAC7 TRERF1 MEOX1 FOXH1 NOSTRIN HEYL PTTG1 ZFP36 ZFHX3 NUPR1 FOXP3 NFX1 GLIS2 PSIP1 HDAC1 HOXA4

Column: fgene-15-1276365.nxml-TABLE_3-Unnamed_5
Genes (9): SPDEF E2F6 HDAC11 DNMT3L RBL1 SOX11 CDKN2A ETS1 ZIC2

Column: Table2.xlsx-Sheet1-Supplementary_Table_2_Etoposide-induced_differences_in_master_regulators_in_WT_cells
Genes (441): RETNLB RAD50 RGS6 IGFBP6 ERBB2 CDH2 FGD1 WNT3A PRKCI CDC7 UXT MEF2C PLA2G5 TRIM38 RASSF6 GP1BA PPID ZFYVE9 USO1 MED16 TREX1 SERPINA5 CEP78 SPARC ACKR2 HDAC7 MEF2D PCBP2 OTUB1 TREM1 HIPK3 MAK IL1B CTSC ZUP1 ATM JAG1 PSIP1 SERTAD1 VWC2 NOTCH4 OPCML ITGB1 CYTH2 RAC3 ZNF281 BAK1 TINCR NOSTRIN UHRF2 SFN HMGA2 FFAR3 MAP3K8 WWOX TFDP2 DR1 DNMT3L RALB SP3 UHRF1 SPINT1 MAP2K1 AGA STK26 CLDN7 USP38 PLG RARA TFPI2 KDM8 POMC SMYD3 ADGRG3 CCND1 BCL6 RNF19A ELAVL1 TFCP2L1 PLCL2 SMARCE1 STRADA MAP3K2 IHH MAPK1 DNMT3B CBFB PRKCZ IFRD1 IL34 RACGAP1 PLCD1 MBD4 ESR1 USP1 SFPQ H2AX FRAT1 FLI1 TRPM7 SKI PLK2 EWSR1 WWTR1 MGMT CAMK2A LAMA1 E2F7 FCGR1A DDIT4 VGLL3 SAFB2 CACNA2D1 PPIF BMP4 DSCAM FBLN5 GABPA SPTAN1 PARP14 SAFB MBL2 ITGA2 CYP1B1 KDM3B BIRC2 ZFP36 INTS3 CRK FGF6 ACTB PLK1 CDK8 FOXN4 ARIH2 GATA1 FZD7 SPINK5 RALGAPB S100A8 GZMB RB1CC1 ST14 BLNK SYN2 KRT1 CYP19A1 CDKN1C SMARCB1 GNG7 CBX4 DRD4 EHF SERPINH1 SDC3 SAMSN1 RALA CPNE3 WBP2 NKX2-5 MKI67 USP50 FBXW11 GNAS EP400 CBX7 CCNC PTGES3 HMG20B ARF1 STING1 CUL4A NFIC SMAD2 STK38L AVPR2 EIF4G1 KLF8 RAP2A REL P2RY4 SELPLG TRERF1 ZHX2 MEOX1 ITGB3 ID2 BRD4 CD59 SERPIND1 HINT1 PURA CRKL PPP3R1 GPR68 CHFR FBXO4 HPRT1 CD151 SNX9 PF4 ARHGEF11 JAK1 SPRY4 CASR CHI3L1 RNF123 TRIM65 RBL1 PALB2 SCIN TMF1 CCAR2 LPXN ENG KLHL42 LATS1 HMGA1 F11 CXCR3 BNIP3L NLRP9 RORC RBBP7 TBX18 CAB39 SNX5 FBXO42 E2F2 ITGAV CLEC12A MAPK11 PTPN9 CDC25B CTNNB1 BRAT1 NLRP3 TP63 RCE1 SMARCA2 MLH1 MARK2 FOXM1 TIMP1 KDM4B SYN1 KDM5B E2F3 FGF3 VDR GNA11 GSR IL20 CAPN3 HEXIM1 FRMD6 FGF4 CKS1B SV2C HAS2 EPS8 RASA3 RANBP9 HERC5 E2F6 KDM3A PVR USP6 TONSL LAMTOR3 STK11 PTGER2 GATA2 CDC14B CBFA2T3 DNASE2 RABL6 CAMK2G NUPR1 FADD TAOK2 PPME1 DCTN4 FSIP1 FOXP3 AR COMT IL1R1 CCNK HEYL IKZF1 RCHY1 SETD7 MAP3K3 NFX1 MYLK2 FOXH1 INCENP IL21R CUL1 RB1 GDF9 HAND2 S100A9 YWHAQ CSF2 CXCL11 PPM1A ZBTB16 SASH1 F10 YAP1 CALR E2F1 HDGF CDK12 GP9 CAST HOXA4 DYRK1A ADAMTS18 USP24 SPDEF PSMB11 CSF1 ADGRE5 AKR1C3 TAL1 KRT3 SERPING1 TNFRSF1A INIP GRP LSP1 PELI1 SOX11 NEO1 NTRK2 TNS3 PAK6 CDC6 NFKB1 BEX2 HTR6 BOP1 ETS1 GLIS2 PINX1 CXCL12 KRIT1 NR2E1 F2R HDAC1 CYP27A1 TERT CALCA EFHD2 ARRDC3 FAS TNFAIP6 P4HB TBX2 CDON ZIC2 CGN PTH ZNF217 SOCS6 ATG13 HOXA9 RADIL HGF SORBS3 PKM ARHGAP21 MOS DEPDC1 PPEF2 TAF1 CPN1 SYF2 ITPKB ETV1 AMOT NDUFA13 NMBR MMS22L NDP CDKN2A F2 HDAC11 NOTCH3 HDAC2 GJA3 PTK6 TCF7L2 CDKN1A EIF3A TBK1 CDH11 SPI1 HLA-A CCNE1 APBB1IP SMARCA4 DNMT3A SPINT2 UBP1 ARID2 KLHL40 FGFR2 SOX2 MITF PDE4B UCHL5 POR KLRF1 RECQL5 ZFHX3 TRIM58 USP12 IL17RA UBE4B TNRC6A CLEC1B KDM1A CHEK1 TG MAPKAPK2 CAMK2N1 LEMD3 PTTG1 AURKB AMBP PLAUR SI PTPN22 TOB1 DLL4 USP5 CDC14A

Column: Table3.xlsx-Sheet1-Supplementary_Table_3_Etoposide-induced_differences_in_master_regulators_in_KR_cells
Genes (473): VPS25 TRERF1 HINT1 OLFM2 SORBS3 SMAD5 EIF3A BNIP3L TRIM65 CXCL11 ERBB2 TCF12 PCK2 DNASE2 WNT5A TREM1 SOX2 NKX2-5 BRD4 SPI1 ENG FASLG GATA4 SPARC AMOTL2 ULBP1 IGFBP6 TNS3 MALT1 PPP1R1B GJA3 CYP27B1 THRSP FGF3 USO1 PURA CYP1B1 IGFBP7 MDM4 NTRK2 FAT1 NRG3 EFNA4 HOXA4 SLCO1C1 CDKN2C IL17B MARK2 FOXF1 CUL4A SMAD2 JAG1 PDGFRB SNAI1 NEUROD2 EPS8 RBM8A PSMD10 CALCA GPI WAC PRKD1 MYOD1 EHMT1 SMPD1 ADH5 PANX3 ADIPOR1 CIP2A UTS2 IFRD1 SOX7 TNFAIP6 ZGPAT PILRA ACTB SMARCA4 AGRP PBK AGO2 AHRR HOXA7 NFYA CACNA2D1 ETV1 P2RY4 ARHGAP21 PEBP1 PPP3R1 RARG DUSP2 S100A11 ITPKB TOB1 NUPR1 BMP4 ETV6 DOCK4 PAK6 DGCR8 CDKN2A PTGER4 STING1 ZIC2 TNFRSF11B DSCAML1 CCND1 VGF EIF4EBP2 CAMKK2 NEO1 PDLIM5 CD151 ID2 FRMD6 ZNF217 BMP7 SP1 EFNA1 EGFR MYF6 SOX11 TRIP12 ABCB4 GRK2 NAALADL2 HMOX2 YAP1 GCSAM LATS1 TP73 TNFSF15 EPHA2 STAT5B CHUK IL17RA EP400 BOP1 CAMK2A RYBP CTSD IL11RA SYNE2 LEMD3 CBX4 ARIH2 CYP1A1 CCNE1 IRF9 FGFR2 MGMT P2RY2 TFDP2 FOXF2 DYRK1A SAA1 NUMB SPTAN1 SERPINH1 AMOTL1 PTPN22 GLIPR2 LAMA1 KCNA3 CXCL5 AGA EBF2 FAS CFH NOTCH4 ST8SIA1 MITF FLI1 C5 RGS5 ZNF366 TRIM41 ADAM12 DNMT3B CYP27A1 TSLP EIF3H KDM1A PRKCI ING1 E2F7 RNF123 AMOT VGLL4 NFIC CDKN1A MED16 CALR TCF7L2 F2R ATIC HSD17B1 HAS1 ALOX12 ADAMTS18 CDH11 MKI67 MEF2C MYLK2 INHA RBBP7 IL6ST COX10 IDH1 CRK HES1 CDC7 PSMB11 SPDEF PTH ETV4 PTK6 CLEC12A CRKL FADD ANO1 PF4 EFNA5 PPP2R1A TNK1 TCF21 PTPN18 IHH EHF IRAK4 NT5C2 HTR2C PARPBP GPR17 THAP12 GATA1 HDAC11 PTPRB CREB1 ASCL1 SCIN MAP3K2 FBLN5 FBXL12 ASGR2 ODC1 BCO1 SH2B2 CTNNB1 CDKN1C MGAT5 SNX5 NR4A1 HPRT1 MAP2 TMF1 POMC TEAD2 LRPAP1 NFX1 KDM4B PKM ITGB1 PCBP2 GATA6 HMOX1 PTPRO UBTD1 KDM3A GADD45G ARHGEF11 CD59 ZNF703 SSRP1 IGFBP2 TERT TET2 E2F6 NDUFA13 TREX1 RETNLB CBX5 CAMK2D DNMT3L SLC3A2 WNT3A ASH2L FOSB CAMLG NTN4 APH1A MEF2D TBX2 TAC1 TOP1 CHMP6 SELP TGM2 LILRB4 WT1 MAP3K3 WNK1 HDGF TP63 PRDM1 CUL1 GREM1 EFNA3 E2F3 PLK4 CXCL12 UBE2L6 TFF3 PTPRJ HDAC2 SERPINB1 PTPN9 RNF40 NONO BIRC2 RING1 VCAN PLK2 HAS2 CDH2 AMH DICER1 CTSG RASA1 FOXL2 S100A8 GATA2 SFN ZHX2 SI ST6GALNAC2 GDF9 VTN CR1 ETS1 FAIM ARID2 MYB SCML2 EDN1 WBP2 CHI3L1 ADAM17 MBL2 LSP1 LIF CR1L E2F2 LPXN PRKD2 CD5L CDK9 MAP3K14 HTR2A LAMA3 TFPI2 CSF2 MUC4 SDC2 RCHY1 STAP2 IKZF2 DNMT3A REL NFAT5 LAMTOR2 RASA2 SELPLG KRT17 CDKN3 ATG13 ETV7 SMARCE1 SH3GL1 ADAMTS1 EFNA2 MRTFB ITGA1 MAFK PSAP DEGS1 HMG20B ULK1 CDKN2B DNM2 DAPK1 PSENEN PINX1 MAD1L1 ACKR2 SMARCA2 LIMK1 SOD3 RACGAP1 PTGES3 P2RY11 LECT2 OXSR1 BEX2 NEUROG2 SMARCB1 IAPP DDB1 RBL1 PCYT1A PIAS3 CBX7 B4GALNT1 UHRF1 CAND1 TAF4 HNRNPD CASR CDH1 ERO1A TADA3 CIRBP ROCK1 ACTA2 TOPORS CDC34 ITM2B BECN1 ZFP36 TRIM24 PCSK5 GNAT1 PELI1 SAV1 DAB2 PTPN14 CARD9 SRPK1 NRG4 SPINT2 NEUROG1 TAF4B ACP3 ENPP7 ACTC1 PTPRG LIMD1 PPBP SLC9C1 ELF2 BLNK GATA3 CCM2 TGFBR2 SEMA7A AIMP2 CDC25A APH1B GNAS PTPRK CSF1 NMU B4GALNT2 ELK1 VGLL3 HOXA2 MUC13 HLA-E FZD9 ABCA1 TRPM7 CBFA2T3 KNG1
